Gene lists read by software from the paper's tables and supplementary files (Rummagene). Names were converted to human gene symbols, whatever the organism studied; row order is not kept.

Genes (32): MAF, MIP, FYCO1, CHMP4B, CRYGS, AGK, TDRD7, CRYGC, LSS, CRYAA, LIM2, BFSP2, UNC45B, GJA8, HSF4, NHS, CRYBA2, CRYGB, CRYBB2, CRYBA4, BFSP1, CRYBB1, GJA3, EPHA2, GCNT2, CRYAB, CRYBB3, WFS1, VIM, CRYBA1, CRYGD, PITX3
Column: v1.xml-Table_1-Gene

Paper: PMC5538314
